Paper: PMC12116942
Gene lists read by software from the paper's tables and supplementary files (Rummagene). Names were converted to human gene symbols, whatever the organism studied; row order is not kept.

Column: 41598_2025_Article_2999.nxml-Table_1-Gene_symbol
Genes (32): PIK3R1, ERBB2, PIK3CD, HDAC1, PTPN11, EP300, SRC, EGFR, STAT3, ESR1, JUN, GRB2, PDGFRB, CTNNB1, AKT3, KDR, PIK3CB, AKT1, MAPK3, PIK3CA, PTK2, MAPK1, JAK2, JAK1, HSP90AA1, IGF1R, JAK3, PDGFRA, PTPN6, HRAS, HSP90AB1, TP53
